Gene lists read by software from the paper's tables and supplementary files (Rummagene). Names were converted to human gene symbols, whatever the organism studied; row order is not kept.

Genes (12): CCL1, CCL11, CCL13, CCL2, CCL3, CCL5, CCL8, CX3CL1, CXCL10, CXCL12, KITLG, VEGFA
Column: main.nxml--Cytokine
Caption: considered an appropriate comparison to ensure secreted factors were specifically generated from OM-MSCs (see **Table 1**)  Multiplex Chemokine Analysis of CM Showing the Comparative Differences in Secreted CytokinesCXCL12CCL1CCL2CCL3CCL8CX3CL1G-CSFCXCL10SCFVEGFCCL11CCL13CCL5

Paper: PMC4940454
